Gene lists read by software from the paper's tables and supplementary files (Rummagene). Names were converted to human gene symbols, whatever the organism studied; row order is not kept.

Genes (8): NUSAP1, LAMC2, RRM2, CTSE, UBE2C, HOXB7, BCAR3, SERPINB5
Column: fcell-08-582864.nxml--Feature_gene_pair
Caption: PDAC. The description of the association between seven genes and PDAC is displayed in **Table 5**  The description of the association between seven genes and PDACUBE2CSERPINB5LAMC2CTSEHOXB7RRM2ONECUT1

Genes (8): FBXO42, FITM1, PRRC2C, RBM33, MYO19, TNKS, ZNF100, ONECUT1
Column: fcell-08-582864.nxml--Unnamed_2

Genes (7): RRM2, HOXB7, LAMC2, SERPINB5, ONECUT1, UBE2C, CTSE
Column: fcell-08-582864.nxml--Gene_symbol

Paper: PMC7593596
